Gene lists read by software from the paper's tables and supplementary files (Rummagene). Names were converted to human gene symbols, whatever the organism studied; row order is not kept.

Genes (604): A1CF, ABI1, ABL1, ABL2, ACSL3, ACSL6, ACVR1, ACVR2A, AFF1, AFF3, AFF4, AKAP9, AKT1, AKT2, AKT3, ALDH2, ALK, AMER1, ANK1, APC, APOBEC3B, AR, ARAF, ARHGAP5, ARHGEF10, ARHGEF10L, ARHGEF12, ARID1A, ARID1B, ARID2, ARNT, ASPSCR1, ASXL1, ASXL2, ATM, ATP1A1, ATP2B3, ATR, ATRX, AXIN1, AXIN2, B2M, BAP1, BARD1, BAZ1A, BCL10, BCL11A, BCL2, BCL2L12, BCL3, BCL6, BCL9, BCL9L, BCLAF1, BCOR, BCORL1, BCR, BIRC3, BIRC6, BLM, BMP5, BMPR1A, BRAF, BRCA1, BRCA2, BRD4, BRIP1, BTK, BUB1B, CACNA1D, CALR, CAMTA1, CANT1, CARD11, CARS1, CASP3, CASP8, CASP9, CBFA2T3, CBFB, CBL, CBLB, CBLC, CCDC6, CCNC, CCND1, CCND2, CCND3, CCNE1, CCR4, CCR7, CD274, CD74, CD79A, CD79B, CDC73, CDH1, CDH10, CDH11, CDH17, CDK12, CDK4, CDK6, CDKN1A, CDKN1B, CDKN2A, CDKN2C, CDX2, CEBPA, CHD2, CHD4, CHEK2, CHST11, CIC, CIITA, CLIP1, CLTC, CLTCL1, CNBD1, CNOT3, CNTNAP2, COL1A1, COL2A1, COL3A1, CPEB3, CREB1, CREB3L1, CREB3L2, CREBBP, CRLF2, CRNKL1, CRTC1, CRTC3, CSF1R, CSF3R, CSMD3, CTCF, CTNNA2, CTNNB1, CTNND1, CTNND2, CUL3, CUX1, CXCR4, CYLD, CYSLTR2, DAXX, DCAF12L2, DCC, DCTN1, DDB2, DDIT3, DDR2, DDX3X, DDX5, DEK, DGCR8, DICER1, DNAJB1, DNM2, DNMT3A, DROSHA, ECT2L, EED, EGFR, EIF1AX, EIF3E, EIF4A2, ELF3, ELK4, ELL, ELN, EML4, EP300, EPAS1, EPHA3, EPHA7, EPS15, ERBB2, ERBB3, ERBB4, ERC1, ERCC2, ERCC3, ERCC4, ERCC5, ERG, ESR1, ETNK1, ETV1, ETV5, ETV6, EWSR1, EZH2, EZR, FAM135B, FAM47C, FANCA, FANCC, FANCD2, FANCF, FANCG, FAS, FAT1, FAT3, FAT4, FBLN2, FBXO11, FBXW7, FCRL4, FES, FGFR1, FGFR2, FGFR3, FGFR4, FH, FIP1L1, FKBP9, FLCN, FLI1, FLNA, FLT3, FLT4, FNBP1, FOXA1, FOXL2, FOXO1, FOXO4, FOXP1, FSTL3, FUBP1, FUS, GATA1, GATA2, GATA3, GLI1, GMPS, GNA11, GNAQ, GNAS, GOLGA5, GPC3, GPC5, GRIN2A, GRM3, H3-3A, H3-3B, H3C2, H4C9, HERPUD1, HEY1, HIF1A, HIP1, HLA-A, HLF, HMGA1, HNF1A, HOOK3, HOXA11, HOXC11, HOXC13, HOXD11, HRAS, HSP90AA1, HSP90AB1, ID3, IDH1, IDH2, IGF2BP2, IKBKB, IKZF1, IL2, IL21R, IL6ST, IL7R, IRF4, IRS4, ITGAV, ITK, JAK1, JAK2, JAK3, JAZF1, JUN, KCNJ5, KDM5A, KDM5C, KDM6A, KDR, KDSR, KEAP1, KIAA1549, KIF5B, KIT, KLF4, KLF6, KLK2, KMT2A, KMT2C, KMT2D, KNSTRN, KRAS, KTN1, LARP4B, LASP1, LATS1, LATS2, LEF1, LEPROTL1, LIFR, LMO1, LPP, LRIG3, LRP1B, LSM14A, LYL1, LZTR1, MACC1, MAF, MAFB, MALT1, MAML2, MAP2K1, MAP2K2, MAP2K4, MAP3K1, MAP3K13, MAPK1, MAX, MDM2, MDM4, MECOM, MED12, MEN1, MET, MGMT, MITF, MLF1, MLH1, MLLT10, MLLT11, MLLT3, MLLT6, MN1, MPL, MSH2, MSH6, MSI2, MSN, MTOR, MUC1, MUC16, MUC4, MUTYH, MYB, MYC, MYCL, MYCN, MYD88, MYH11, MYH9, MYO5A, MYOD1, N4BP2, NAB2, NACA, NBEA, NBN, NCKIPSD, NCOA1, NCOA2, NCOA4, NCOR1, NCOR2, NDRG1, NF1, NF2, NFATC2, NFE2L2, NFKB2, NFKBIE, NIN, NKX2-1, NONO, NOTCH1, NOTCH2, NPM1, NRAS, NRG1, NSD1, NT5C2, NTHL1, NTRK1, NTRK3, NUMA1, NUP214, NUP98, OLIG2, P2RY8, PAFAH1B2, PALB2, PATZ1, PAX3, PAX5, PAX7, PAX8, PBRM1, PBX1, PCBP1, PCM1, PDCD1LG2, PDE4DIP, PDGFRA, PDGFRB, PER1, PHF6, PHOX2B, PICALM, PIK3CA, PIK3CB, PIK3R1, PIM1, PLCG1, PML, PMS1, PMS2, POLD1, POLE, POLG, POLQ, POT1, POU5F1, PPARG, PPFIBP1, PPM1D, PPP2R1A, PPP6C, PRDM1, PRDM16, PRDM2, PREX2, PRF1, PRKACA, PRKAR1A, PRKCB, PRPF40B, PRRX1, PSIP1, PTCH1, PTEN, PTPN11, PTPN13, PTPRB, PTPRC, PTPRD, PTPRK, PTPRT, PWWP2A, QKI, RABEP1, RAC1, RAD17, RAD21, RAD51B, RAF1, RALGDS, RANBP2, RAP1GDS1, RARA, RB1, RBM10, RBM15, RECQL4, REL, RET, RFWD3, RGPD3, RGS7, RHOA, RHOH, RNF213, RNF43, ROBO2, ROS1, RPL10, RPN1, RSPO2, RSPO3, RUNX1, RUNX1T1, SALL4, SBDS, SDHA, SDHAF2, SDHB, SDHC, SDHD, SET, SETBP1, SETD2, SETDB1, SF3B1, SFPQ, SFRP4, SGK1, SH2B3, SH3GL1, SIRPA, SKI, SLC34A2, SLC45A3, SMAD2, SMAD3, SMAD4, SMARCA4, SMARCB1, SMARCD1, SMARCE1, SMC1A, SMO, SND1, SNX29, SOCS1, SOX2, SOX21, SPEN, SPOP, SRC, SRGAP3, SRSF2, SSX4, STAG1, STAG2, STAT3, STAT5B, STAT6, STIL, STK11, STRN, SUFU, SUZ12, SYK, TAF15, TBL1XR1, TBX3, TCF12, TCF3, TCF7L2, TERT, TET1, TET2, TFE3, TFEB, TFG, TGFBR2, THRAP3, TLX3, TMEM127, TMPRSS2, TNC, TNFAIP3, TNFRSF14, TOP1, TP53, TP63, TPM4, TPR, TRA, TRAF7, TRIM24, TRIM33, TRIP11, TRRAP, TSC1, TSC2, TSHR, U2AF1, UBR5, USP44, USP6, USP8, VAV1, VHL, WIF1, WNK2, WRN, WT1, WWTR1, XPA, XPO1, YWHAE, ZBTB16, ZCCHC8, ZEB1, ZFHX3, ZMYM2, ZMYM3, ZNF331, ZNF384, ZNF429, ZNF479, ZNF521, ZNRF3, ZRSR2
Column: 41467_2021_27889_MOESM9_ESM.xlsx-CervicalCancer-Supplementary_Table_7_SNV_driver_results_with_univariate_and_multivariate_coefficient_estimates_p-values_and_q-values
Caption: of statistically significant results in Supplementary Data 2, and full results in Supplementary Data 3–**7**  Supplementary Data 7

Genes (14): ASXL1, ATM, BIRC3, BRAF, CHD2, CREBBP, FBXW7, IRF4, MYD88, NFKBIE, PTPN11, SF3B1, TP53, XPO1
Column: 41467_2021_27889_MOESM9_ESM.xlsx-ChronicLymphocyticLeukemia-Supplementary_Table_7_SNV_driver_results_with_univariate_and_multivariate_coefficient_estimates_p-values_and_q-values
Caption: of statistically significant results in Supplementary Data 2, and full results in Supplementary Data 3–**7**  Supplementary Data 7

Genes (681): A1CF, ABI1, ABL1, ABL2, ACSL3, ACSL6, ACVR1, ACVR2A, AFF1, AFF3, AFF4, AKAP9, AKT1, AKT2, AKT3, ALDH2, ALK, AMER1, ANK1, APC, APOBEC3B, AR, ARAF, ARHGAP26, ARHGAP5, ARHGEF10, ARHGEF10L, ARHGEF12, ARID1A, ARID1B, ARID2, ARNT, ASPSCR1, ASXL1, ASXL2, ATF1, ATIC, ATM, ATP1A1, ATP2B3, ATR, ATRX, AXIN1, AXIN2, B2M, BAP1, BARD1, BAX, BAZ1A, BCL10, BCL11A, BCL11B, BCL2, BCL2L12, BCL3, BCL6, BCL7A, BCL9, BCL9L, BCLAF1, BCOR, BCORL1, BCR, BIRC3, BIRC6, BLM, BMP5, BMPR1A, BRAF, BRCA1, BRCA2, BRD3, BRD4, BRIP1, BTG1, BTK, BUB1B, CACNA1D, CALR, CAMTA1, CANT1, CARD11, CARS1, CASP3, CASP8, CASP9, CBFA2T3, CBFB, CBL, CBLB, CBLC, CCDC6, CCNB1IP1, CCNC, CCND1, CCND2, CCND3, CCNE1, CCR4, CCR7, CD209, CD274, CD28, CD74, CD79A, CD79B, CDC73, CDH1, CDH10, CDH11, CDH17, CDK12, CDK4, CDK6, CDKN1A, CDKN1B, CDKN2A, CDKN2C, CDX2, CEBPA, CEP43, CHD2, CHD4, CHEK2, CHIC2, CHST11, CIC, CIITA, CLIP1, CLP1, CLTC, CLTCL1, CNBD1, CNBP, CNOT3, CNTNAP2, COL1A1, COL2A1, COL3A1, COX6C, CPEB3, CREB1, CREB3L1, CREB3L2, CREBBP, CRLF2, CRNKL1, CRTC1, CRTC3, CSF1R, CSF3R, CSMD3, CTCF, CTNNA2, CTNNB1, CTNND1, CTNND2, CUL3, CUX1, CXCR4, CYLD, CYP2C8, CYSLTR2, DAXX, DCAF12L2, DCC, DCTN1, DDB2, DDIT3, DDR2, DDX10, DDX3X, DDX5, DDX6, DEK, DGCR8, DICER1, DNAJB1, DNM2, DNMT3A, DROSHA, EBF1, ECT2L, EED, EGFR, EIF1AX, EIF3E, EIF4A2, ELF3, ELF4, ELK4, ELL, ELN, EML4, EP300, EPAS1, EPHA3, EPHA7, EPS15, ERBB2, ERBB3, ERBB4, ERC1, ERCC2, ERCC3, ERCC4, ERCC5, ERG, ESR1, ETNK1, ETV1, ETV4, ETV5, ETV6, EWSR1, EXT1, EXT2, EZH2, EZR, FAM131B, FAM135B, FAM47C, FANCA, FANCC, FANCD2, FANCE, FANCF, FANCG, FAS, FAT1, FAT3, FAT4, FBLN2, FBXO11, FBXW7, FCGR2B, FCRL4, FEN1, FES, FEV, FGFR1, FGFR2, FGFR3, FGFR4, FH, FHIT, FIP1L1, FKBP9, FLCN, FLI1, FLNA, FLT3, FLT4, FNBP1, FOXA1, FOXL2, FOXO1, FOXO3, FOXO4, FOXP1, FOXR1, FUBP1, FUS, GAS7, GATA1, GATA2, GATA3, GLI1, GMPS, GNA11, GNAQ, GNAS, GOLGA5, GOPC, GPC3, GPC5, GPHN, GRIN2A, GRM3, H3-3A, H3-3B, H3C2, H4C9, HERPUD1, HEY1, HIF1A, HIP1, HLA-A, HLF, HMGA1, HMGA2, HNF1A, HNRNPA2B1, HOOK3, HOXA11, HOXA13, HOXA9, HOXC11, HOXC13, HOXD11, HOXD13, HRAS, HSP90AA1, HSP90AB1, ID3, IDH1, IDH2, IGF2BP2, IKBKB, IKZF1, IL2, IL21R, IL6ST, IL7R, IRF4, IRS4, ISX, ITGAV, ITK, JAK1, JAK2, JAK3, JAZF1, JUN, KCNJ5, KDM5A, KDM5C, KDM6A, KDR, KDSR, KEAP1, KIAA1549, KIF5B, KIT, KLF4, KLF6, KLK2, KMT2A, KMT2C, KMT2D, KNSTRN, KRAS, KTN1, LARP4B, LASP1, LATS1, LATS2, LCK, LCP1, LEF1, LEPROTL1, LIFR, LMNA, LMO1, LMO2, LPP, LRIG3, LRP1B, LSM14A, LYL1, LZTR1, MACC1, MAF, MAFB, MALT1, MAML2, MAP2K1, MAP2K2, MAP2K4, MAP3K1, MAP3K13, MAPK1, MAX, MDM2, MDM4, MECOM, MED12, MEN1, MET, MGMT, MITF, MLF1, MLH1, MLLT1, MLLT10, MLLT11, MLLT3, MLLT6, MN1, MNX1, MPL, MSH2, MSH6, MSI2, MSN, MTCP1, MTOR, MUC1, MUC16, MUC4, MUTYH, MYB, MYC, MYCL, MYCN, MYD88, MYH11, MYH9, MYO5A, MYOD1, N4BP2, NAB2, NACA, NBEA, NBN, NCKIPSD, NCOA1, NCOA2, NCOA4, NCOR1, NCOR2, NDRG1, NF1, NF2, NFATC2, NFE2L2, NFIB, NFKB2, NFKBIE, NIN, NKX2-1, NONO, NOTCH1, NOTCH2, NPM1, NR4A3, NRAS, NRG1, NSD1, NT5C2, NTHL1, NTRK1, NTRK3, NUMA1, NUP214, NUP98, OLIG2, OMD, P2RY8, PABPC1, PALB2, PATZ1, PAX3, PAX5, PAX7, PAX8, PBRM1, PBX1, PCBP1, PCM1, PDCD1LG2, PDE4DIP, PDGFB, PDGFRA, PDGFRB, PER1, PHF6, PHOX2B, PICALM, PIK3CA, PIK3CB, PIK3R1, PIM1, PLAG1, PLCG1, PML, PMS1, PMS2, POLD1, POLE, POLG, POLQ, POT1, POU2AF1, POU5F1, PPARG, PPFIBP1, PPM1D, PPP2R1A, PPP6C, PRCC, PRDM1, PRDM16, PRDM2, PREX2, PRF1, PRKACA, PRKAR1A, PRKCB, PRPF40B, PRRX1, PSIP1, PTCH1, PTEN, PTK6, PTPN11, PTPN13, PTPN6, PTPRB, PTPRC, PTPRD, PTPRK, PTPRT, PWWP2A, QKI, RABEP1, RAC1, RAD17, RAD21, RAD51B, RAF1, RALGDS, RANBP2, RAP1GDS1, RARA, RB1, RBM10, RBM15, RECQL4, REL, RET, RFWD3, RGPD3, RGS7, RHOA, RHOH, RNF213, RNF43, ROBO2, ROS1, RPL10, RPL22, RPL5, RPN1, RSPO2, RSPO3, RUNX1, RUNX1T1, S100A7, SALL4, SBDS, SDC4, SDHA, SDHAF2, SDHB, SDHC, SDHD, SET, SETBP1, SETD2, SETDB1, SF3B1, SFPQ, SFRP4, SGK1, SH2B3, SH3GL1, SIRPA, SIX1, SIX2, SKI, SLC34A2, SLC45A3, SMAD2, SMAD3, SMAD4, SMARCA4, SMARCB1, SMARCD1, SMARCE1, SMC1A, SMO, SND1, SNX29, SOCS1, SOX2, SOX21, SPEN, SPOP, SRC, SRGAP3, SRSF2, SS18, SS18L1, SSX1, STAG1, STAG2, STAT3, STAT5B, STAT6, STIL, STK11, STRN, SUFU, SUZ12, SYK, TAF15, TAL1, TAL2, TBL1XR1, TBX3, TCEA1, TCF12, TCF3, TCF7L2, TCL1A, TEC, TERT, TET1, TET2, TFE3, TFEB, TFG, TFPT, TFRC, TGFBR2, THRAP3, TLX1, TLX3, TMEM127, TMPRSS2, TNC, TNFAIP3, TNFRSF14, TNFRSF17, TOP1, TP53, TP63, TPM3, TPM4, TPR, TRA, TRAF7, TRIM24, TRIM33, TRIP11, TRRAP, TSC1, TSC2, TSHR, U2AF1, UBR5, USP44, USP6, USP8, VAV1, VHL, VTI1A, WAS, WIF1, WNK2, WRN, WT1, WWTR1, XPA, XPC, XPO1, YWHAE, ZBTB16, ZCCHC8, ZEB1, ZFHX3, ZMYM2, ZMYM3, ZNF331, ZNF384, ZNF429, ZNF479, ZNF521, ZNRF3, ZRSR2
Column: 41467_2021_27889_MOESM9_ESM.xlsx-ColorectalCancer-Supplementary_Table_7_SNV_driver_results_with_univariate_and_multivariate_coefficient_estimates_p-values_and_q-values
Caption: of statistically significant results in Supplementary Data 2, and full results in Supplementary Data 3–**7**  Supplementary Data 7

Genes (611): A1CF, ABL1, ABL2, ACSL3, ACSL6, ACVR1, ACVR2A, AFF1, AFF3, AFF4, AKAP9, AKT1, AKT2, AKT3, ALDH2, ALK, AMER1, ANK1, APC, AR, ARAF, ARHGAP26, ARHGAP5, ARHGEF10, ARHGEF10L, ARHGEF12, ARID1A, ARID1B, ARID2, ASPSCR1, ASXL1, ASXL2, ATIC, ATM, ATP1A1, ATP2B3, ATR, ATRX, AXIN1, AXIN2, B2M, BAP1, BARD1, BAX, BAZ1A, BCL10, BCL11A, BCL11B, BCL2, BCL2L12, BCL3, BCL6, BCL7A, BCL9, BCL9L, BCLAF1, BCOR, BCORL1, BCR, BIRC3, BIRC6, BLM, BMP5, BMPR1A, BRAF, BRCA1, BRCA2, BRD3, BRD4, BRIP1, BTG1, BTK, BUB1B, CACNA1D, CALR, CAMTA1, CARD11, CARS1, CASP8, CASP9, CBFA2T3, CBFB, CBL, CBLB, CBLC, CCDC6, CCNC, CCND1, CCND2, CCND3, CCNE1, CCR4, CCR7, CD274, CD28, CD74, CD79A, CD79B, CDC73, CDH1, CDH10, CDH11, CDH17, CDK12, CDK4, CDK6, CDKN1A, CDKN1B, CDKN2A, CDKN2C, CEBPA, CHD2, CHD4, CHEK2, CIC, CIITA, CLIP1, CLP1, CLTC, CLTCL1, CNBD1, CNOT3, CNTNAP2, COL1A1, COL2A1, COL3A1, COX6C, CPEB3, CREB3L1, CREB3L2, CREBBP, CRLF2, CRNKL1, CRTC1, CRTC3, CSF1R, CSF3R, CSMD3, CTCF, CTNNA2, CTNNB1, CTNND1, CTNND2, CUL3, CUX1, CXCR4, CYLD, CYP2C8, CYSLTR2, DAXX, DCAF12L2, DCC, DCTN1, DDB2, DDR2, DDX10, DDX3X, DDX5, DDX6, DEK, DGCR8, DICER1, DNAJB1, DNMT3A, DROSHA, EBF1, ECT2L, EED, EGFR, EIF1AX, EIF3E, EIF4A2, ELF3, ELF4, ELK4, ELN, EML4, EP300, EPAS1, EPHA3, EPHA7, EPS15, ERBB2, ERBB3, ERBB4, ERC1, ERCC2, ERCC3, ERCC4, ERCC5, ERG, ESR1, ETNK1, ETV1, ETV4, ETV5, ETV6, EWSR1, EXT1, EXT2, EZH2, EZR, FAM131B, FAM135B, FAM47C, FANCA, FANCC, FANCD2, FANCF, FANCG, FAT1, FAT3, FAT4, FBLN2, FBXO11, FBXW7, FCGR2B, FCRL4, FEN1, FES, FGFR1, FGFR2, FGFR3, FGFR4, FH, FHIT, FIP1L1, FKBP9, FLCN, FLI1, FLNA, FLT3, FLT4, FNBP1, FOXA1, FOXL2, FOXO1, FOXO3, FOXP1, FOXR1, FSTL3, FUBP1, FUS, GAS7, GATA1, GATA2, GATA3, GLI1, GMPS, GNA11, GNAQ, GNAS, GOLGA5, GOPC, GPC5, GPHN, GRIN2A, GRM3, H3-3A, H3-3B, H3C2, H4C9, HERPUD1, HIF1A, HIP1, HLA-A, HLF, HMGA1, HNF1A, HNRNPA2B1, HOOK3, HOXA9, HOXC11, HOXC13, HOXD13, HRAS, HSP90AA1, HSP90AB1, ID3, IDH1, IDH2, IKBKB, IKZF1, IL6ST, IL7R, IRF4, IRS4, ISX, ITGAV, ITK, JAK1, JAK2, JAK3, JUN, KCNJ5, KDM5A, KDM5C, KDM6A, KDR, KEAP1, KIAA1549, KIF5B, KIT, KLF4, KLF6, KLK2, KMT2A, KMT2C, KMT2D, KNSTRN, KRAS, KTN1, LARP4B, LASP1, LATS1, LATS2, LCK, LCP1, LEPROTL1, LIFR, LMNA, LMO1, LMO2, LPP, LRIG3, LRP1B, LSM14A, LYL1, LZTR1, MACC1, MAF, MAFB, MALT1, MAML2, MAP2K1, MAP2K2, MAP2K4, MAP3K1, MAP3K13, MAPK1, MAX, MDM2, MDM4, MECOM, MED12, MEN1, MET, MITF, MLF1, MLH1, MLLT1, MLLT10, MLLT3, MLLT6, MN1, MPL, MSH2, MSH6, MSI2, MSN, MTOR, MUC1, MUC16, MUC4, MUTYH, MYB, MYC, MYCL, MYCN, MYD88, MYH11, MYH9, MYO5A, MYOD1, N4BP2, NAB2, NACA, NBEA, NBN, NCKIPSD, NCOA1, NCOA2, NCOA4, NCOR1, NCOR2, NF1, NF2, NFATC2, NFE2L2, NFIB, NFKB2, NIN, NONO, NOTCH1, NOTCH2, NPM1, NR4A3, NRAS, NRG1, NSD1, NTHL1, NTRK1, NTRK3, NUMA1, NUP214, NUP98, OMD, P2RY8, PABPC1, PALB2, PATZ1, PAX3, PAX5, PAX7, PBRM1, PBX1, PCM1, PDCD1LG2, PDE4DIP, PDGFB, PDGFRA, PDGFRB, PER1, PHF6, PHOX2B, PICALM, PIK3CA, PIK3CB, PIK3R1, PIM1, PLAG1, PLCG1, PML, PMS1, PMS2, POLD1, POLE, POLQ, POT1, POU2AF1, POU5F1, PPARG, PPFIBP1, PPM1D, PPP2R1A, PPP6C, PRDM1, PRDM16, PRDM2, PREX2, PRF1, PRKACA, PRKAR1A, PRKCB, PRPF40B, PRRX1, PTCH1, PTEN, PTPN11, PTPN13, PTPN6, PTPRB, PTPRC, PTPRD, PTPRK, PTPRT, PWWP2A, RABEP1, RAC1, RAD17, RAD21, RAD51B, RAF1, RANBP2, RAP1GDS1, RARA, RB1, RBM10, RBM15, RECQL4, REL, RET, RFWD3, RGPD3, RGS7, RHOA, RNF213, RNF43, ROBO2, ROS1, RPL10, RPN1, RSPO2, RUNX1, RUNX1T1, SALL4, SDC4, SDHA, SDHAF2, SDHB, SDHC, SDHD, SET, SETBP1, SETD2, SETDB1, SF3B1, SFPQ, SFRP4, SGK1, SH2B3, SH3GL1, SIRPA, SKI, SLC45A3, SMAD2, SMAD3, SMAD4, SMARCA4, SMARCB1, SMARCD1, SMO, SND1, SNX29, SOCS1, SOX2, SOX21, SPEN, SPOP, SRC, SRGAP3, SRSF2, SS18, SS18L1, STAG1, STAG2, STAT3, STAT5B, STAT6, STIL, STK11, SUFU, SUZ12, SYK, TAF15, TAL2, TBL1XR1, TBX3, TCEA1, TCF12, TCF3, TCF7L2, TEC, TERT, TET1, TET2, TFE3, TFG, TFPT, TFRC, TGFBR2, THRAP3, TLX3, TMEM127, TMPRSS2, TNC, TNFAIP3, TNFRSF14, TOP1, TP53, TP63, TPM3, TPM4, TPR, TRAF7, TRIM24, TRIM27, TRIM33, TRIP11, TRRAP, TSC1, TSC2, TSHR, U2AF1, UBR5, USP44, USP6, USP8, VAV1, VHL, VTI1A, WIF1, WNK2, WRN, WT1, WWTR1, XPC, XPO1, ZBTB16, ZCCHC8, ZEB1, ZFHX3, ZMYM2, ZMYM3, ZNF331, ZNF384, ZNF429, ZNF479, ZNF521, ZNRF3, ZRSR2
Column: 41467_2021_27889_MOESM9_ESM.xlsx-EsophagealCancer-Supplementary_Table_7_SNV_driver_results_with_univariate_and_multivariate_coefficient_estimates_p-values_and_q-values
Caption: of statistically significant results in Supplementary Data 2, and full results in Supplementary Data 3–**7**  Supplementary Data 7

Genes (511): A1CF, ABL1, ABL2, ACSL3, ACSL6, ACVR1, AFF1, AFF3, AFF4, AKAP9, AKT1, AKT2, AKT3, ALK, AMER1, ANK1, APC, APOBEC3B, AR, ARAF, ARHGAP26, ARHGAP5, ARHGEF10, ARHGEF12, ARID1A, ARID1B, ARID2, ASPSCR1, ASXL1, ASXL2, ATM, ATP1A1, ATP2B3, ATR, ATRX, AXIN1, AXIN2, B2M, BAP1, BARD1, BAZ1A, BCL10, BCL11A, BCL11B, BCL2, BCL6, BCL9, BCL9L, BCLAF1, BCOR, BCORL1, BIRC3, BIRC6, BLM, BMP5, BMPR1A, BRAF, BRCA1, BRCA2, BRD3, BRD4, BRIP1, BTK, CACNA1D, CALR, CAMTA1, CANT1, CARD11, CASP8, CASP9, CBFA2T3, CBFB, CBL, CBLB, CCND1, CCND2, CCND3, CCNE1, CCR4, CD209, CD274, CD28, CD79A, CD79B, CDC73, CDH1, CDK12, CDK4, CDK6, CDKN1A, CDKN1B, CDKN2A, CDKN2C, CDX2, CEBPA, CHD2, CHD4, CHEK2, CIC, CIITA, CLIP1, CLTC, CNTNAP2, COL1A1, COL2A1, COL3A1, CREB1, CREB3L1, CREBBP, CRLF2, CSF1R, CSF3R, CSMD3, CTCF, CTNNA2, CTNNB1, CTNND2, CUL3, CUX1, CXCR4, CYLD, CYP2C8, CYSLTR2, DAXX, DCAF12L2, DCC, DDB2, DDIT3, DDR2, DDX3X, DDX5, DDX6, DGCR8, DICER1, DNAJB1, DNM2, DNMT3A, DROSHA, EBF1, ECT2L, EED, EGFR, EIF1AX, EIF3E, EIF4A2, ELF3, ELF4, ELK4, ELN, EP300, EPAS1, EPHA3, EPHA7, EPS15, ERBB2, ERBB3, ERBB4, ERC1, ERCC2, ERCC3, ERCC4, ERCC5, ERG, ESR1, ETV1, ETV5, ETV6, EXT2, EZH2, EZR, FAM135B, FAM47C, FANCA, FANCC, FANCD2, FAT1, FAT3, FAT4, FBLN2, FBXW7, FCRL4, FES, FGFR1, FGFR2, FGFR3, FGFR4, FH, FHIT, FIP1L1, FKBP9, FLCN, FLI1, FLNA, FLT3, FLT4, FOXA1, FOXL2, FOXO1, FOXP1, FUBP1, FUS, GATA1, GATA2, GATA3, GLI1, GNA11, GNAQ, GNAS, GOPC, GPC3, GRIN2A, GRM3, H3-3A, H3-3B, H3C2, HERPUD1, HLF, HNF1A, HNRNPA2B1, HOXA13, HOXA9, HOXC11, HOXC13, HRAS, HSP90AB1, ID3, IDH1, IDH2, IKBKB, IKZF1, IL2, IL21R, IL7R, IRF4, IRS4, ISX, ITGAV, JAK1, JAK2, JAK3, JUN, KCNJ5, KDM5A, KDM5C, KDM6A, KDR, KEAP1, KIAA1549, KIF5B, KIT, KLF4, KLF6, KMT2A, KMT2C, KMT2D, KNSTRN, KRAS, LARP4B, LATS1, LATS2, LCP1, LMO1, LPP, LRIG3, LRP1B, LSM14A, LZTR1, MACC1, MALT1, MAP2K1, MAP2K2, MAP2K4, MAP3K1, MAP3K13, MAPK1, MAX, MDM2, MDM4, MECOM, MED12, MEN1, MET, MGMT, MITF, MLH1, MLLT3, MLLT6, MN1, MPL, MSH2, MSH6, MSI2, MSN, MTCP1, MTOR, MUC1, MUC16, MUC4, MUTYH, MYB, MYC, MYCL, MYCN, MYD88, MYH11, MYH9, MYO5A, MYOD1, N4BP2, NACA, NBEA, NBN, NCKIPSD, NCOA1, NCOA2, NCOR1, NCOR2, NDRG1, NF1, NF2, NFATC2, NFE2L2, NFIB, NFKB2, NFKBIE, NIN, NONO, NOTCH1, NOTCH2, NPM1, NRAS, NRG1, NSD1, NTHL1, NTRK1, NTRK3, NUMA1, NUP214, NUP98, OLIG2, P2RY8, PABPC1, PALB2, PAX3, PAX5, PAX8, PBRM1, PCM1, PDCD1LG2, PDE4DIP, PDGFRA, PDGFRB, PER1, PHF6, PHOX2B, PICALM, PIK3CA, PIK3CB, PIK3R1, PIM1, PLAG1, PLCG1, PMS1, PMS2, POLD1, POLE, POLQ, POU2AF1, POU5F1, PPARG, PPFIBP1, PPM1D, PPP2R1A, PPP6C, PRCC, PRDM1, PREX2, PRKAR1A, PRKCB, PRPF40B, PTCH1, PTEN, PTK6, PTPN11, PTPN13, PTPN6, PTPRB, PTPRC, PTPRD, PTPRK, PTPRT, QKI, RABEP1, RAC1, RAD21, RAD51B, RAF1, RALGDS, RANBP2, RARA, RB1, RBM10, RECQL4, REL, RET, RGPD3, RHOA, RNF213, RNF43, ROBO2, ROS1, RPL10, RPL5, RSPO3, RUNX1, RUNX1T1, SALL4, SDC4, SDHA, SDHAF2, SDHB, SDHC, SDHD, SETBP1, SETD2, SETDB1, SF3B1, SFPQ, SGK1, SH2B3, SIRPA, SLC34A2, SLC45A3, SMAD2, SMAD3, SMAD4, SMARCA4, SMARCB1, SMARCD1, SMC1A, SMO, SND1, SOCS1, SOX2, SPEN, SPOP, SRC, SRGAP3, SRSF2, SS18, SSX1, STAG1, STAG2, STAT3, STAT5B, STAT6, STK11, STRN, SUFU, SUZ12, SYK, TAF15, TBX3, TCEA1, TCF12, TCF3, TCF7L2, TEC, TERT, TET1, TET2, TFEB, TFPT, TGFBR2, TLX3, TMEM127, TMPRSS2, TNC, TNFAIP3, TNFRSF14, TOP1, TP53, TP63, TPM3, TPR, TRAF7, TRIM33, TRRAP, TSC1, TSC2, TSHR, U2AF1, UBR5, USP6, VAV1, VHL, WAS, WIF1, WNK2, WRN, WT1, WWTR1, XPO1, YWHAE, ZFHX3, ZMYM3, ZNF429, ZNF479, ZNF521, ZNRF3, ZRSR2
Column: 41467_2021_27889_MOESM9_ESM.xlsx-Glioblastoma-Supplementary_Table_7_SNV_driver_results_with_univariate_and_multivariate_coefficient_estimates_p-values_and_q-values
Caption: of statistically significant results in Supplementary Data 2, and full results in Supplementary Data 3–**7**  Supplementary Data 7

Genes (657): A1CF, ABI1, ABL1, ABL2, ACSL3, ACSL6, ACVR1, ACVR2A, AFF1, AFF3, AFF4, AKAP9, AKT1, AKT2, AKT3, ALDH2, ALK, AMER1, ANK1, APC, APOBEC3B, AR, ARAF, ARHGAP26, ARHGAP5, ARHGEF10, ARHGEF10L, ARHGEF12, ARID1A, ARID1B, ARID2, ARNT, ASPSCR1, ASXL1, ASXL2, ATF1, ATIC, ATM, ATP1A1, ATP2B3, ATR, ATRX, AXIN1, AXIN2, B2M, BAP1, BARD1, BAZ1A, BCL10, BCL11A, BCL11B, BCL2, BCL2L12, BCL3, BCL6, BCL9, BCL9L, BCLAF1, BCOR, BCORL1, BCR, BIRC3, BIRC6, BLM, BMP5, BMPR1A, BRAF, BRCA1, BRCA2, BRD3, BRD4, BRIP1, BTG1, BTK, BUB1B, CACNA1D, CALR, CAMTA1, CANT1, CARD11, CARS1, CASP3, CASP8, CASP9, CBFA2T3, CBFB, CBL, CBLB, CBLC, CCDC6, CCNB1IP1, CCND1, CCND2, CCND3, CCNE1, CCR4, CCR7, CD209, CD274, CD28, CD74, CD79A, CD79B, CDC73, CDH1, CDH10, CDH11, CDH17, CDK12, CDK4, CDK6, CDKN1A, CDKN1B, CDKN2A, CDKN2C, CDX2, CEBPA, CEP43, CHD2, CHD4, CHEK2, CHIC2, CHST11, CIC, CIITA, CLIP1, CLP1, CLTC, CLTCL1, CNBD1, CNOT3, CNTNAP2, COL1A1, COL2A1, COL3A1, CPEB3, CREB1, CREB3L1, CREB3L2, CREBBP, CRLF2, CRNKL1, CRTC1, CRTC3, CSF1R, CSF3R, CSMD3, CTCF, CTNNA2, CTNNB1, CTNND1, CTNND2, CUL3, CUX1, CXCR4, CYLD, CYP2C8, CYSLTR2, DAXX, DCAF12L2, DCC, DCTN1, DDB2, DDR2, DDX10, DDX3X, DDX5, DDX6, DEK, DGCR8, DICER1, DNAJB1, DNM2, DNMT3A, DROSHA, EBF1, ECT2L, EED, EGFR, EIF1AX, EIF3E, EIF4A2, ELF3, ELF4, ELK4, ELL, ELN, EML4, EP300, EPAS1, EPHA3, EPHA7, EPS15, ERBB2, ERBB3, ERBB4, ERC1, ERCC2, ERCC3, ERCC4, ERCC5, ERG, ESR1, ETNK1, ETV1, ETV4, ETV5, ETV6, EWSR1, EXT1, EXT2, EZH2, FAM131B, FAM135B, FAM47C, FANCA, FANCC, FANCD2, FANCF, FANCG, FAS, FAT1, FAT3, FAT4, FBLN2, FBXO11, FBXW7, FCGR2B, FCRL4, FEN1, FES, FGFR1, FGFR2, FGFR3, FGFR4, FH, FHIT, FIP1L1, FKBP9, FLCN, FLI1, FLNA, FLT3, FLT4, FNBP1, FOXA1, FOXL2, FOXO1, FOXO3, FOXO4, FOXP1, FOXR1, FSTL3, FUBP1, FUS, GAS7, GATA1, GATA2, GATA3, GLI1, GMPS, GNA11, GNAQ, GNAS, GOLGA5, GOPC, GPC3, GPC5, GPHN, GRIN2A, GRM3, H3-3A, H3-3B, H3C2, H4C9, HERPUD1, HEY1, HIF1A, HIP1, HLA-A, HLF, HMGA1, HMGA2, HNF1A, HNRNPA2B1, HOOK3, HOXA11, HOXA13, HOXC11, HOXC13, HOXD13, HRAS, HSP90AA1, HSP90AB1, ID3, IDH1, IDH2, IGF2BP2, IKBKB, IKZF1, IL2, IL21R, IL6ST, IL7R, IRF4, IRS4, ISX, ITGAV, ITK, JAK1, JAK2, JAK3, JAZF1, JUN, KCNJ5, KDM5A, KDM5C, KDM6A, KDR, KDSR, KEAP1, KIAA1549, KIF5B, KIT, KLF4, KLF6, KLK2, KMT2A, KMT2C, KMT2D, KNSTRN, KRAS, KTN1, LARP4B, LATS1, LATS2, LCK, LCP1, LEF1, LIFR, LMNA, LMO1, LPP, LRIG3, LRP1B, LSM14A, LZTR1, MACC1, MAF, MAFB, MALT1, MAML2, MAP2K1, MAP2K2, MAP2K4, MAP3K1, MAP3K13, MAPK1, MAX, MDM2, MDM4, MECOM, MED12, MEN1, MET, MGMT, MITF, MLH1, MLLT1, MLLT10, MLLT6, MN1, MNX1, MPL, MSH2, MSH6, MSI2, MSN, MTOR, MUC1, MUC16, MUC4, MUTYH, MYB, MYC, MYCL, MYCN, MYD88, MYH11, MYH9, MYO5A, MYOD1, N4BP2, NAB2, NACA, NBEA, NBN, NCKIPSD, NCOA1, NCOA2, NCOA4, NCOR1, NCOR2, NDRG1, NF1, NF2, NFATC2, NFE2L2, NFIB, NFKB2, NFKBIE, NIN, NKX2-1, NONO, NOTCH1, NOTCH2, NPM1, NR4A3, NRAS, NRG1, NSD1, NT5C2, NTHL1, NTRK1, NTRK3, NUMA1, NUP214, NUP98, OLIG2, OMD, P2RY8, PABPC1, PALB2, PATZ1, PAX3, PAX5, PAX7, PAX8, PBRM1, PBX1, PCBP1, PCM1, PDCD1LG2, PDE4DIP, PDGFB, PDGFRA, PDGFRB, PER1, PHF6, PHOX2B, PICALM, PIK3CA, PIK3CB, PIK3R1, PIM1, PLAG1, PLCG1, PML, PMS1, PMS2, POLD1, POLE, POLG, POLQ, POT1, PPARG, PPFIBP1, PPM1D, PPP2R1A, PPP6C, PRCC, PRDM1, PRDM16, PRDM2, PREX2, PRF1, PRKACA, PRKAR1A, PRKCB, PRPF40B, PRRX1, PSIP1, PTCH1, PTEN, PTPN11, PTPN13, PTPN6, PTPRB, PTPRC, PTPRD, PTPRK, PTPRT, QKI, RABEP1, RAC1, RAD17, RAD21, RAD51B, RAF1, RALGDS, RANBP2, RAP1GDS1, RARA, RB1, RBM10, RBM15, RECQL4, REL, RET, RFWD3, RGPD3, RGS7, RHOA, RHOH, RNF213, RNF43, ROBO2, ROS1, RPL10, RPL22, RPL5, RPN1, RSPO2, RSPO3, RUNX1, RUNX1T1, S100A7, SALL4, SBDS, SDC4, SDHA, SDHAF2, SDHB, SDHC, SDHD, SET, SETBP1, SETD2, SETDB1, SF3B1, SFPQ, SFRP4, SGK1, SH2B3, SH3GL1, SIRPA, SIX1, SIX2, SKI, SLC34A2, SMAD2, SMAD3, SMAD4, SMARCA4, SMARCB1, SMARCD1, SMARCE1, SMC1A, SMO, SND1, SNX29, SOCS1, SOX2, SOX21, SPEN, SPOP, SRC, SRGAP3, SRSF2, SS18, SS18L1, SSX1, STAG1, STAG2, STAT3, STAT5B, STAT6, STIL, STK11, STRN, SUFU, SUZ12, SYK, TAF15, TAL1, TBL1XR1, TBX3, TCEA1, TCF12, TCF3, TCF7L2, TCL1A, TEC, TERT, TET1, TET2, TFE3, TFEB, TFG, TFPT, TFRC, TGFBR2, THRAP3, TLX1, TLX3, TMEM127, TMPRSS2, TNC, TNFAIP3, TNFRSF14, TOP1, TP53, TP63, TPM3, TPM4, TPR, TRA, TRAF7, TRIM24, TRIM27, TRIM33, TRIP11, TRRAP, TSC1, TSC2, TSHR, U2AF1, UBR5, USP44, USP6, USP8, VAV1, VHL, VTI1A, WAS, WIF1, WNK2, WRN, WT1, WWTR1, XPA, XPC, XPO1, YWHAE, ZBTB16, ZCCHC8, ZEB1, ZFHX3, ZMYM2, ZMYM3, ZNF331, ZNF384, ZNF429, ZNF479, ZNF521, ZNRF3, ZRSR2
Column: 41467_2021_27889_MOESM9_ESM.xlsx-Head_NeckCarcinoma-Supplementary_Table_7_SNV_driver_results_with_univariate_and_multivariate_coefficient_estimates_p-values_and_q-values
Caption: of statistically significant results in Supplementary Data 2, and full results in Supplementary Data 3–**7**  Supplementary Data 7

Genes (563): A1CF, ABI1, ABL1, ABL2, ACSL3, ACSL6, ACVR1, ACVR2A, AFF1, AFF3, AFF4, AKAP9, AKT1, AKT2, AKT3, ALDH2, ALK, AMER1, ANK1, APC, APOBEC3B, AR, ARAF, ARHGAP26, ARHGAP5, ARHGEF10, ARHGEF10L, ARID1A, ARID1B, ARID2, ARNT, ASPSCR1, ASXL1, ASXL2, ATF1, ATIC, ATM, ATP1A1, ATP2B3, ATR, ATRX, AXIN1, AXIN2, B2M, BAP1, BARD1, BCL10, BCL11B, BCL2, BCL6, BCL7A, BCL9, BCL9L, BCLAF1, BCOR, BCORL1, BIRC3, BIRC6, BLM, BMP5, BMPR1A, BRAF, BRCA1, BRCA2, BRD4, BRIP1, BTG1, BTK, BUB1B, CACNA1D, CALR, CAMTA1, CANT1, CARD11, CARS1, CASP8, CBFB, CBL, CBLB, CCNB1IP1, CCND1, CCND2, CCND3, CCNE1, CD209, CD274, CD28, CD79A, CD79B, CDC73, CDH1, CDH10, CDH11, CDH17, CDK12, CDK4, CDK6, CDKN1A, CDKN1B, CDKN2A, CDKN2C, CDX2, CEBPA, CHD2, CHD4, CHEK2, CHST11, CIC, CIITA, CLIP1, CLTC, CLTCL1, CNBD1, CNOT3, CNTNAP2, COL1A1, COL2A1, COL3A1, CREB3L1, CREB3L2, CREBBP, CRLF2, CRTC1, CSF1R, CSF3R, CSMD3, CTCF, CTNNA2, CTNNB1, CTNND1, CTNND2, CUL3, CUX1, CXCR4, CYLD, CYSLTR2, DAXX, DCAF12L2, DCC, DCTN1, DDR2, DDX10, DDX3X, DDX5, DDX6, DGCR8, DICER1, DNAJB1, DNM2, DNMT3A, DROSHA, ECT2L, EED, EGFR, EIF1AX, EIF3E, EIF4A2, ELF3, ELK4, ELN, EML4, EP300, EPAS1, EPHA3, EPHA7, EPS15, ERBB2, ERBB3, ERBB4, ERCC2, ERCC3, ERCC4, ERCC5, ERG, ESR1, ETNK1, ETV1, ETV4, ETV6, EWSR1, EXT1, EXT2, EZH2, FAM135B, FAM47C, FANCA, FANCC, FANCE, FANCF, FANCG, FAS, FAT1, FAT3, FAT4, FBLN2, FBXO11, FBXW7, FCRL4, FEN1, FES, FGFR1, FGFR2, FGFR3, FGFR4, FH, FIP1L1, FLCN, FLI1, FLNA, FLT3, FLT4, FNBP1, FOXA1, FOXL2, FOXO1, FOXO3, FOXO4, FOXP1, FOXR1, FUBP1, FUS, GAS7, GATA1, GATA2, GATA3, GLI1, GNA11, GNAQ, GNAS, GOLGA5, GOPC, GPC3, GPC5, GPHN, GRIN2A, GRM3, H3-3A, H3-3B, H3C2, HERPUD1, HEY1, HIF1A, HIP1, HLF, HNF1A, HNRNPA2B1, HOOK3, HOXA9, HOXC11, HOXD11, HRAS, HSP90AA1, HSP90AB1, ID3, IDH1, IDH2, IGF2BP2, IKZF1, IL2, IL21R, IL6ST, IL7R, IRF4, IRS4, ITK, JAK1, JAK2, JAK3, JUN, KDM5A, KDM5C, KDM6A, KDR, KEAP1, KIAA1549, KIF5B, KIT, KLF4, KMT2A, KMT2C, KMT2D, KNSTRN, KRAS, LATS1, LATS2, LEF1, LEPROTL1, LIFR, LMO1, LPP, LRIG3, LRP1B, LZTR1, MACC1, MAF, MAFB, MALT1, MAML2, MAP2K1, MAP2K2, MAP2K4, MAP3K1, MAP3K13, MAPK1, MAX, MDM2, MDM4, MECOM, MED12, MEN1, MET, MITF, MLF1, MLH1, MLLT1, MLLT10, MLLT6, MN1, MNX1, MPL, MSH2, MSH6, MSI2, MSN, MTOR, MUC1, MUC16, MUTYH, MYB, MYC, MYCL, MYCN, MYD88, MYH11, MYH9, MYO5A, MYOD1, N4BP2, NAB2, NACA, NBEA, NBN, NCOA1, NCOA2, NCOA4, NCOR1, NCOR2, NDRG1, NF1, NF2, NFATC2, NFE2L2, NIN, NONO, NOTCH1, NOTCH2, NPM1, NR4A3, NRAS, NRG1, NSD1, NT5C2, NTHL1, NTRK1, NTRK3, NUMA1, NUP214, NUP98, OMD, P2RY8, PABPC1, PALB2, PATZ1, PAX3, PAX5, PAX8, PBRM1, PCBP1, PCM1, PDCD1LG2, PDE4DIP, PDGFRA, PDGFRB, PER1, PHF6, PHOX2B, PICALM, PIK3CA, PIK3CB, PIK3R1, PIM1, PLAG1, PML, PMS1, PMS2, POLD1, POLE, POLG, POLQ, POT1, POU2AF1, POU5F1, PPARG, PPFIBP1, PPM1D, PPP2R1A, PPP6C, PRCC, PRDM1, PRDM2, PREX2, PRF1, PRKACA, PRKAR1A, PRKCB, PRPF40B, PRRX1, PTCH1, PTEN, PTK6, PTPN11, PTPN13, PTPN6, PTPRB, PTPRC, PTPRD, PTPRK, PTPRT, PWWP2A, RABEP1, RAC1, RAD17, RAD21, RAD51B, RAF1, RANBP2, RAP1GDS1, RARA, RB1, RBM10, RBM15, RECQL4, REL, RET, RGPD3, RHOA, RNF213, RNF43, ROBO2, ROS1, RPL22, RPL5, RPN1, RUNX1, RUNX1T1, SALL4, SDHA, SDHAF2, SDHB, SDHC, SDHD, SET, SETBP1, SETD2, SETDB1, SF3B1, SFPQ, SFRP4, SGK1, SH2B3, SH3GL1, SIX1, SKI, SLC45A3, SMAD2, SMAD3, SMAD4, SMARCA4, SMARCB1, SMARCD1, SMARCE1, SMC1A, SMO, SND1, SNX29, SOCS1, SOX2, SPEN, SPOP, SRC, SRGAP3, SRSF2, SS18, STAG1, STAG2, STAT3, STAT5B, STAT6, STIL, STK11, STRN, SUFU, SUZ12, SYK, TAF15, TBL1XR1, TBX3, TCF12, TCF3, TCF7L2, TEC, TERT, TET1, TET2, TFE3, TFEB, TFG, TFRC, TGFBR2, THRAP3, TMEM127, TMPRSS2, TNC, TNFAIP3, TNFRSF14, TOP1, TP53, TP63, TPR, TRA, TRAF7, TRIM24, TRIM33, TRIP11, TRRAP, TSC1, TSC2, TSHR, U2AF1, UBR5, USP44, USP6, USP8, VAV1, VHL, WIF1, WNK2, WRN, WT1, WWTR1, XPC, XPO1, ZBTB16, ZCCHC8, ZEB1, ZFHX3, ZMYM2, ZMYM3, ZNF331, ZNF429, ZNF479, ZNF521, ZRSR2
Column: 41467_2021_27889_MOESM9_ESM.xlsx-KidneyClearCell-Supplementary_Table_7_SNV_driver_results_with_univariate_and_multivariate_coefficient_estimates_p-values_and_q-values
Caption: of statistically significant results in Supplementary Data 2, and full results in Supplementary Data 3–**7**  Supplementary Data 7

Paper: PMC8752853 (part 2 of 5)
